Paper: PMC12718864
Source: Rummagene, which extracts columns of genes from supplementary tables. Genes are given as human symbols even where the study used another organism, and not in the table's order.

Column: ca9-88-116.nxml-Table_1-Gene_name
Genes (18): ALKBH5 ATOH7 CBLL1 FTO GAPDH HNRNPA2B1 HNRNPC METTL14 METTL16 METTL3 RBM15 RBM15B VIRMA WTAP YTHDF1 YTHDF2 YTHDF3 ZC3H13
